Source: Rummagene, which extracts columns of genes from supplementary tables. Genes are given as human symbols even where the study used another organism, and not in the table's order.

Genes (10): C9, PLAC8, C4A, SUPT20H, C5, C2, C3, C7, C6, C12orf57
Column: mmc3.docx-13-Q_24_0_Container_ID

Paper: PMC6909126
